Paper: PMC12041584
Gene lists read by software from the paper's tables and supplementary files (Rummagene). Names were converted to human gene symbols, whatever the organism studied; row order is not kept.

Column: 41598_2025_Article_98563.nxml-Table_5-Function
Genes (11): ATP5PF F10 F11 F12 F2 F3 F5 F7 F8 F9 MAMLD1

Column: 41598_2025_98563_MOESM1_ESM.docx-0-Function; 41598_2025_98563_MOESM1_ESM.docx-1-Function
Genes (10): ATP5PF F10 F11 F12 F2 F3 F5 F7 F8 F9
